Paper: PMC11941751
Source: Rummagene, which extracts columns of genes from supplementary tables. Genes are given as human symbols even where the study used another organism, and not in the table's order.

Column: diseases-13-00086.nxml-Table_2-Mutation_Type
Genes (20): ANKRD17, CDK12, ERBB2, PPP1R1B, ZPBP2, PNMT, STARD3, FBXL20, GRB7, MIEN1, WIPF2, MED24, RNF169, IKZF3, TCAP, TSHZ2, NEUROD2, PIK3CA, FBXO47, ZMYND8

Column: diseases-13-00086.nxml-Table_5-Gene
Genes (5): ANO1, SYNE1, STARD3, RYR2, TTN

Column: diseases-13-00086.nxml-Table_6-Gene
Genes (5): PIP4K2B, MSI2, BCAS3, BPTF, ZMYND8
